Gene lists read by software from the paper's tables and supplementary files (Rummagene). Names were converted to human gene symbols, whatever the organism studied; row order is not kept.

Genes (10): PSEN1, PSEN2, NCSTN, APH1A, BACE1, APH1B, NRG3, ERBB4, NRG1, PSENEN
Column: tp2017183x18.xlsx-Sheet1-SUPPLEMENTARY_TABLE_13_Methylation_level_differences_in_the_DILGOM_sample; tp2017183x18.xlsx-Sheet1-Unnamed_7; tp2017183x10.xlsx-Sheet1-Unnamed_8; tp2017183x6.xlsx-Sheet1-SUPPLEMENTARY_TABLE_1_Analyzed_SNPs_within_the_neuregulin_signaling_pathway_genes
Caption: Click here for additional data file

Genes (9): NCSTN, NRG3, PSEN1, PSEN2, ERBB4, APH1B, APH1A, NRG1, BACE1
Column: tp2017183x17.xlsx-Sheet1-SUPPLEMENTARY_TABLE_12_Expression_level_differences_in_the_DILGOM_sample; tp2017183x19.xlsx-Sheet1-SUPPLEMENTARY_TABLE_14_Expression_level_differences_in_the_Finnish_Schizophrenia_twin_sample
Caption: Click here for additional data file

Genes (7): BACE1, PSENEN, NRG1, PSEN2, APH1A, NRG3, ERBB4
Column: tp2017183a.nxml--Gene_symbol; tp2017183x8.xlsx-Sheet1-Unnamed_2
Caption: Figure 1. A summary of the results from the discovery analyses is presented in **Table 2**  Summary of statistically significant (FDR P<0.05) results from discovery phaseAPH1APSEN2ERBB4NRG1NRG3BACE1PSENEN

Paper: PMC5611747
